Paper: PMC11102549
Gene lists read by software from the paper's tables and supplementary files (Rummagene). Names were converted to human gene symbols, whatever the organism studied; row order is not kept.

Column: 41467_2024_48667_MOESM2_ESM.pdf-12-Gene
Genes (19): A2ML1, ACOD1, ATCAY, CASP10, CCDC194, CYTL1, GNG8, H2BC10, KLKB1, NUTM1, PIP5K1B, PLEKHG7, PLPPR3, PRSS16, RAB25, RAB27B, RPA4, SHD, TOP3B

Column: 41467_2024_48667_MOESM4_ESM.xlsx-Supplementary_Data_1-Supplementary_Data_1_Differentially_expressed_genes_comparing_the_true_and_false_favorable-predicted_response_groups
Genes (38): A2ML1, ACOD1, ATCAY, CASP10, CBLN2, CCDC194, CDC20B, CIMIP1, CNTNAP5, CYTL1, ELAVL3, GAB4, GNG8, H2BC10, HMGA2, HTR1E, KLKB1, MFAP2, NLRP4, NPY, NUTM1, PIP5K1B, PLEKHG7, PLPPR3, PRSS16, PTF1A, RAB25, RAB27B, RPA4, SERPINB2, SERPINB3, SERPINB4, SERPINB7, SHD, SLC17A8, SRD5A2, SULT1E1, TOP3B

Column: 41467_2024_48667_MOESM4_ESM.xlsx-Supplementary_Data_2-Supplementary_Data_2_Differentially_expressed_genes_comparing_the_true_and_false_poor-predicted_response_groups
Genes (43): ANKRD2, CGB7, CLDN10, CYP26B1, CYP4B1, CYP4X1, CYP4Z1, FPGT-TNNI3K, GFRA1, GPR17, LDLRAD1, LIPI, LPAR3, LRRC14B, MAOB, MKX, MRAP2, MYO16, MYO7B, NDP, NEURL3, NLRP1, NTN4, NTRK1, PGAP4, PHOX2A, PIPOX, PLCXD3, RAB6B, RASL11A, RIMS2, SEMA6A, SIGLEC12, SLC4A1, SNAP91, SOX2, ST6GALNAC1, SYT3, TCF21, TM4SF1, TMEM163, TOX3, WNT5B

Column: 41467_2024_48667_MOESM4_ESM.xlsx-Supplementary_Data_3-Supplementary_Data_3_Differentially_expressed_genes_comparing_the_ground_truth_favorable_and_poor_response_groups
Genes (25): AADAC, ADGRB3, BTBD17, CACNA1E, CLDN10, CYP4B1, DCAF12L1, ELAPOR1, ELFN2, GAB4, GFRA1, HMGA2, IGLON5, MFAP2, NLRP4, NPY, OPCML, PAX6, PRSS16, SERPINB7, SLC6A14, SOX11, SOX2, TENM3, VTCN1
